Paper: PMC12704984
Source: Rummagene, which extracts columns of genes from supplementary tables. Genes are given as human symbols even where the study used another organism, and not in the table's order.

Column: Table1.xlsx-Table_5-Unnamed_1; Table1.xlsx-Table_5-Unnamed_2
Genes (11): AURKA, BORA, BUB1, BUB1B, CCNB1, CDC20, CDC25C, CENPU, ERCC6L, FZR1, PLK1
